Paper: PMC11770374
Gene lists read by software from the paper's tables and supplementary files (Rummagene). Names were converted to human gene symbols, whatever the organism studied; row order is not kept.

Column: JEX2-4-e70034-s002.xlsx-Sheet1-Subunit
Genes (16): PSMA4, PSMA2, PSMB4, PSMB1, PSMA1, PSMB9, PSMB10, PSMB5, PSMB3, PSMB8, PSMA7, PSMB6, PSMA6, PSMA5, PSMB7, PSMA3
